Source: Rummagene, which extracts columns of genes from supplementary tables. Genes are given as human symbols even where the study used another organism, and not in the table's order.

Genes (10): CC2D2A, CEP290, IQCB1, MKS1, NPHP1, NPHP3, NPHP4, RPGRIP1L, TMEM216, TMEM67
Column: v1.xml-Table_2-Mutatied_gene

Paper: PMC3640323
